Gene lists read by software from the paper's tables and supplementary files (Rummagene). Names were converted to human gene symbols, whatever the organism studied; row order is not kept.

Genes (6): BDNF, COMT, DRD4, HTR2A, SLC6A3, TPH1
Column: mp201331a.nxml--Gene
Caption: AR genes in males. None of the pooled estimates were significant at P<0.05 level (**Table 2**)  Meta-analyses of quantitative studies of genetic associations with aggressionHTR2A5HTTLPRBDNFCOMTSLC6A3DRD4MAOA-FMAOA-MTPH1AR (CAG)

Paper: PMC3965568
